Paper: PMC9760882
Gene lists read by software from the paper's tables and supplementary files (Rummagene). Names were converted to human gene symbols, whatever the organism studied; row order is not kept.

Column: Table_1.XLSX-Sheet1-Unnamed_0
Caption: primers for the genes targeted in this study are listed in the Supplementary material (**Supplementary Table 1**)  Click here for additional data file
Genes (8): CARTPT, FFAR2, GAPDH, IL10, IL6, NPY, POMC, PYY
